Gene lists read by software from the paper's tables and supplementary files (Rummagene). Names were converted to human gene symbols, whatever the organism studied; row order is not kept.

Genes (380): ACAP2, ACTA2, ACTB, ACTBL2, ACTL6A, ACTR5, ACTR8, ADNP, AHNAK, ALB, ALG13, APEX1, APTX, ARHGAP44, ARID2, ASH2L, ATF1, ATF2, ATF7, BANF1, BAZ1B, BCL7C, BCLAF1, BLM, BMS1, BPTF, BRD7, CALML5, CAMSAP3, CANX, CBX1, CBX3, CBX8, CCAR1, CCDC86, CCT2, CDKN2AIP, CEBPB, CETN2, CHAMP1, CHD4, CHD6, CHD7, CHD8, CKAP5, CLNS1A, COPRS, CREB1, CREM, DDB1, DDB2, DDX19B, DEK, DHX36, DIDO1, DMAP1, DNTTIP1, DPF2, DR1, DYNC1H1, E2F6, EEF1A1, EEF1A2, EEF1B2, EEF1D, EFTUD2, EHMT2, EIF3A, EIF3B, EIF3CL, EIF3D, EIF3L, EIF4A1, EIF4B, EMSY, ENO1, ERH, EWSR1, EZH2, FBXO21, FBXO42, FHL1, FLG, FLNA, FNBP1, FNBP1L, FOSL2, GAPDH, GAR1, GATAD1, GATAD2A, GATAD2B, GLYR1, GTF2I, GTF2IRD1, GTF3C1, GTF3C2, GTF3C4, H1-0, H1-10, H1-2, H2AC21, H2AC4, H2AX, H2AZ2, H2BC13, H2BC21, H3C13, H4C11, H4C7, HCFC1, HDAC1, HDAC2, HDAC3, HIVEP1, HLTF, HMCES, HMG20A, HMG20B, HMGA1, HNRNPAB, HNRNPC, HNRNPCL1, HNRNPD, HNRNPF, HNRNPH1, HNRNPK, HNRNPR, HNRNPU, HP1BP3, HSP90AA1, HSP90B1, HSPA1A, HSPA1L, HSPA5, HSPA8, HSPA9, HSPD1, HYOU1, INO80, INO80B, INO80C, INO80D, INO80E, INTS12, INTS6, IRF2BP1, IRF2BP2, IVNS1ABP, JMJD1C, JUNB, JUND, KANSL2, KDM1A, KMT2A, KYAT3, L3MBTL2, L3MBTL3, LATS1, LCN1, LIG3, LIN54, LMNA, LMO7, LTF, MACROH2A1, MAFF, MAFG, MAFK, MAML1, MAP3K7, MAPRE3, MAT2A, MAT2B, MBD2, MCRS1, MECP2, MEN1, MGA, MIDEAS, MOB1A, MRE11, MSH2, MSH3, MSH6, MTA1, MTA2, MTMR11, MX2, MYCBP, NCOR1, NCOR2, NFIA, NFIB, NFIC, NFIL3, NFRKB, NFYA, NFYC, NOLC1, NOTCH1, NOTCH2, NOTCH3, NPM1, NR2C2, NRF1, NSF, NUCLEOLIN, NUMA1, OBI1, P4HB, PARP1, PBRM1, PCBP1, PCBP2, PFKFB3, PFKP, PHF14, PHF21A, PIGR, PLEC, PNKP, POGZ, POLB, POU2F1, PPM1A, PPP2CA, PRDM10, PRDX1, PRDX6, PRKDC, PRMT5, PRPF3, PRPF31, PRPF4, PRPF6, PSIP1, PTBP1, PTPRT, PURA, PURB, RACK1, RAD23A, RAD23B, RAD50, RALY, RALYL, RARA, RBBP4, RBBP5, RBBP7, RBM10, RBM14, RBM39, RBPJ, RCC1, RCC2, RCN1, RCOR1, RECQL, RFC1, RFC2, RFC4, RFX1, RFX5, RIF1, RPA1, RPA2, RPA3, RPS14, RPS16, RPS18, RPS2, RPS21, RPS3, RPS6, RPS8, RPS9, RREB1, RSF1, RUNX1, RUVBL1, RUVBL2, SAMD1, SCML2, SCYL2, SET, SF3B1, SF3B2, SF3B3, SFMBT1, SFMBT2, SIN3A, SIX4, SKP1, SLAIN2, SLFN5, SMARCA1, SMARCA2, SMARCA4, SMARCA5, SMARCB1, SMARCC1, SMARCC2, SMARCD2, SMARCE1, SMC1A, SMC3, SNRNP200, SNRPB2, SNRPD3, SP100, SPEN, SPIN1, SPIN2B, SPIN3, SPINDOC, SPTAN1, SPTBN1, SRCAP, SSBP1, SSRP1, STK38, STK38L, STRAP, SUB1, SUPT16H, TAB1, TAF4, TBL1XR1, TCF20, TCOF1, TFAP2A, TFAP2D, TFAP4, TFE3, TFPT, THRAP3, TKT, TONSL, TOP1, TOP2A, TOP2B, TOP3A, TPP2, TPX2, TRIM27, TRIM28, TRIM33, TUBA1A, TUBA1C, TUBA4A, TUBA4B, TUBB, TUBB1, TUBB4B, TXN, U2AF2, UCHL5, USF2, VCP, VPS72, WDR5, WDR76, WDR77, WIZ, XPC, XRCC1, XRCC5, XRCC6, XRN2, YBX1, YBX3, ZBTB24, ZFP64, ZHX1, ZNF384, ZNF644, ZNF687, ZRANB2
Column: 13072_2021_412_MOESM1_ESM.xlsx-Tabelle1-Unnamed_0
Caption: RBPJ complexes during purification. The sequence of the double-stranded oligo is based on the Hes**1**  Additional file 1: Table S1. The complete list of RBPJ-associated proteins identified by mass spectrometry using an oligonucleotide-assisted complex purification approach

Paper: PMC8325870
